Paper: PMC6437195
Source: Rummagene, which extracts columns of genes from supplementary tables. Genes are given as human symbols even where the study used another organism, and not in the table's order.

Column: 41467_2019_Article_9301.nxml--Gene_name
Caption: of variation in POE-influenced methylation CpGs on complex traits, we tested their association with 3**4**  Associations between POE CpGs and traits significant at the multi-trait levelE2F2; ID3; LOC101928163PTPRGIGSF11FGFR3; TACC3EVC2DTNBP1RBM24EGFRINPP5FPRSS23KCNA5MEG3MRC2
Genes (10): EGFR, IGSF11, RBM24, INPP5F, DTNBP1, PRSS23, EVC2, PTPRG, KCNA5, MRC2
